Source: Rummagene, which extracts columns of genes from supplementary tables. Genes are given as human symbols even where the study used another organism, and not in the table's order.

Genes (24): ACP1, ACTG1, BAIAP2, CDC42, CREBBP, CSNK2A2, CSNK2B, CTNNA1, CTNNA2, CTNNA3, FER, IQGAP1, MAP3K7, MAPK1, MAPK3, PTPRF, RHOA, SMAD2, SMAD4, SORBS1, TCF7, TJP1, WASF3, WASL
Column: 1745-6150-3-23.nxml--Unnamed_0
Caption: adherens junction pathway, 14 out of 26 genes are found only by σwtrep (Table **8**)  Adherens junction genes in human spermatogenesis dataGene SymbolACTG1BAIAP2CREBBPCSNK2A2CTNNA1FERIQGAP1MAPK1MAPK3PTPRFSMAD2TCF7TJP1WASLACP1CDC42CSNK2BCTNNA2MAP3K7RHOASMAD4SORBS1WASF3CTNNA3

Paper: PMC2453111
